Source: Rummagene, which extracts columns of genes from supplementary tables. Genes are given as human symbols even where the study used another organism, and not in the table's order.

Genes (7): GAPDH IL10 IL18 IL6 MRC1 NLRP3 TLR4
Column: fphar-12-680512.nxml--Gene
Caption: The forward (F) and reverse (R) primers for the tested genes were provided in **Table 1**  Primers used for the qRT-PCR studyTNF-αIL-1βIL-18IL-10Caspase-1NLRP3iNOSIL-6CD206TLR4GAPDH

Paper: PMC8193053
